Paper: PMC11515508
Source: Rummagene, which extracts columns of genes from supplementary tables. Genes are given as human symbols even where the study used another organism, and not in the table's order.

Column: 12943_2024_2155_MOESM2_ESM.xlsx-Supplementary_Table_1-Table_S1_The_25_important_genes_related_to_liver_metastasis_and_affecting_survival_rate_obtained_from_the_recommendation_system; 12943_2024_2155_MOESM2_ESM.xlsx-Supplementary_Table_1-Unnamed_2
Genes (25): GATAD2A, AP2M1, SPR, PDHB, BRD2, GNB1, DDAH2, GATD1, CELF2, DCTN1, SUCLG2, ZG16, GBP2, MACROD1, MPO, PRPSAP1, ARFGAP2, EIF5B, NSFL1C, MTARC1, TMEM165, TUBA1C, HSPA1A, LRRC40, GAA
